Paper: PMC10165459
Gene lists read by software from the paper's tables and supplementary files (Rummagene). Names were converted to human gene symbols, whatever the organism studied; row order is not kept.

Column: mmc4.xlsx-Suppl_Table_4B-Unnamed_1
Caption: Supplemental Table S4Comparison and validation of the significantly changing protein candidates obtained from the FAIMS-DDA MS data set with the significantly changing proteins obtained from the DIA MS data set
Genes (848): SLC2A1, COL4A1, CRIM1, SLC39A1, RALGAPA2, CTNNAL1, HS2ST1, NME4, TMEM38B, ATL3, CDKN1A, EXOSC1, NHEJ1, CADPS, COL1A1, TSPAN13, MTARC2, ANKH, DAB2IP, GLIPR2, CENPV, PKD2, STX6, SMG5, TAPBPL, CLN6, TTC39B, GPX7, ATP5IF1, DNM3, BAIAP3, ADAMTS4, SYNM, TMX3, PSMD5, CDK14, MYO5B, ITGB4, POFUT2, AMDHD2, SENP3, CLPTM1L, DPY30, PCDHGB4, CAPS, ELMOD1, DCHS1, HLA-DQB1, SEL1L3, OSMR, SGPL1, TMEM65, DMD, SNX11, CTSZ, HSPB1, SPATA18, SARDH, RFTN1, SYNPR, MXRA8, PHETA1, DES, PLEKHA2, MCAM, CAV1, TGFB2, ABHD6, ZGPAT, ISG15, MRPL18, ARSF, MACROD1, KRT78, WFS1, MTRES1, HLA-DRB4, SERPINB9, TEX2, NCALD, RECQL5, SLC35A4, PRPS2, TRUB1, GBP2, WWC3, LGALS8, TAGLN2, FKBP9, PPIC, APOL2, EPB41L1, HLA-B, ZSWIM8, CGNL1, KATNA1, CHST7, PDE4B, TMEM127, PABIR1, LPIN1, IREB2, COBLL1, PTN, VGF, LRRC8E, PTP4A3, IPO4, GPC2, RAP2B, TOM1L2, SCAPER, IFT56, TTC9C, VAT1, HMGB3, ENG, PLEKHJ1, CPPED1, BDH1, HLA-DMB, CLIC4, TCF12, MCM4, NDUFB1, SORBS1, CYP27A1, PRKCE, SEPTIN5, TPPP, ARMC6, STK17A, ITPRID2, TRIM36, RBPMS, AEBP1, VCAN, GFPT2, EHD4, UBL4A, ASAP3, CDC40, MIB2, GSTM4, ARSL, MID1, SLC26A11, BBS9, VAV3, DCX, KCND3, NTAQ1, MYL1, MMP14, EFHD2, CNTFR, RNASET2, OLFML2A, HPCAL1, CYBRD1, RAB38, SLC11A2, PCYT2, PEX1, KIAA0232, ABCC10, DGCR8, CPE, ERF, NNMT, SRBD1, FHIT, DEF8, TCEAL3, EPHA7, PTPN2, SCN4B, FSD1L, LMCD1, ARHGEF37, IFI30, MMP2, NTN1, PDLIM7, LRRN1, SERPING1, PGAM2, AKR1C1, ARMCX2, EHD2, HMGN5, TRIM37, IL1RAP, NMI, GRIPAP1, PLEKHA4, NHSL2, CPNE2, AGTRAP, ZNF189, PPIP5K2, RAB6B, CRYBB1, ELMOD2, CYB5A, EMD, ITFG2, ST8SIA5, CAST, TKT, ZC3H12C, SSH1, UBE2G1, SPRY1, RCAN2, CDC42EP4, PPCS, UVRAG, MEIS2, DAB1, LIPE, LSM14B, PCDHGC5, ARID5B, C1orf226, SH3BP5L, GLUL, MYL11, CRABP1, TTC21B, HOMER2, DIAPH2, ISOC2, SNX13, SLC6A6, PTGR1, FDX1, MXRA7, THEM6, CASKIN2, STMN1, PLCB1, CRABP2, MAP4K4, EFNB3, LRCH2, NFIB, GNL2, ZFYVE21, ARAP1, CNDP2, STEAP3, CUEDC1, ZNF185, ZBED3, WWOX, COL4A2, TRIM21, AHNAK2, TM7SF3, DDX24, DYNLT1, INTS7, CNN1, GATM, ITGA6, YTHDC1, SLC6A8, ADAMTS12, STX7, CAPRIN2, FCGRT, SNED1, PYGM, ESPN, SUN1, APBA2, MCM6, ACP5, SLC25A53, HELZ2, EHMT2, PXMP4, GPC4, ARSD, VMA22, RWDD4, CD99L2, AFG2A, PLEKHG2, TTYH2, PITPNC1, FBLIM1, AP5M1, SH3BP1, SLC25A25, TIMP2, PTPN13, TARS3, METTL13, VPS13A, CCDC91, CNOT2, ACOX1, RAB27A, NME3, ASAP2, NRGN, FZD6, ENPP4, GFRA1, AP4B1, RAB23, TPM2, SLC38A3, FABP5, NMRAL1, MCM3, GMIP, GPD1, ANKRD50, HSD11B1L, SNTA1, TEP1, PFKFB2, DNAJC16, ATP6V0A1, LAMB1, CAPG, LRIG1, CRELD2, MXRA5, MYH14, DPYSL3, CRYBA4, PNPLA4, GNAI1, HEBP1, SLC1A5, COQ5, SYNPO, EPHA3, PIEZO1, BMP1, LAMC1, NT5C, PSMB9, DHCR24, FBLN1, CARS1, COL6A1, MYO1C, CCN1, DAPK1, CD47, GAS2, SLC25A13, HLA-DRA, NOS1AP, AS3MT, ZC3HAV1L, NLGN4X, ANKRD40, NLE1, DBN1, CHPF, CAD, CORO2B, LIN37, DNAAF9, ATP1B3, PCDHGB6, PLCD1, TARBP2, MBD2, GEMIN8, TGFBI, TRIM25, GJA1, SLC25A18, SPP1, GGA1, PCDHGC3, ALDH1L2, ACY1, DGKZ, SLC39A10, PLXNA2, APOE, AKAP17A, TUBA4A, ACSS1, OGDHL, AKR1C3, SNX21, CHST11, TRAPPC1, PREP, TPGS1, TSPAN9, COL11A1, XXYLT1, CRYBA2, GTF2H3, DCBLD2, SPECC1, JMJD8, SORL1, FZD7, KLHL25, ITCH, LAMA1, TSPAN11, AHNAK, CRYGS, LIPA, BCO2, LAMA4, PFKFB3, SPARCL1, HMGA1, POFUT4, SEPTIN9, C2orf69, CDC42EP1, TFE3, MRPL39, ARMH3, AGAP3, SEPTIN6, SRCAP, IFIT1, TMEM51, TINF2, BAG2, BBOX1, RGS12, POLD1, WLS, CD44, ITGB3, FGF2, NHSL3, PLEC, VAT1L, PSD3, IMPA2, SCARB1, PCBD1, TTC13, PPP2R5C, NPL, CSRP1, IQGAP2, HSPG2, PREX1, FLCN, LRRC49, PPP1R9A, CALCRL, ARMH4, TMT1A, HLA-DPA1, EXD2, SEMA6D, LHPP, MCL1, TNFRSF10B, ATP6V1G2, FAM120B, SMARCE1, DOCK1, COL18A1, ACADS, CDH6, ADISSP, CCDC177, SRC, SULF2, MYH2, KCNN3, CDR2L, DGAT1, PHYH, FAIM, NCAM1, SPAG1, EPB41L3, S100A4, DIP2C, SAP30BP, DKK1, EDIL3, SYNGR1, RGMA, GYG1, HSD17B11, FDXR, PXDN, CDCP1, NDNF, RBFOX2, CLCN6, IGSF3, GYS1, ELAVL2, ANGPTL2, DICER1, SLC67A1, PDCD2L, DMXL2, PCDH17, QSOX2, KANK2, DNM1L, FOXRED2, OSBPL3, MAST3, VSNL1, PPP1R37, FAM193B, SGSH, IQSEC2, PKM, KLHL5, MFSD1, FAS, EPHB2, SCD, PCYOX1L, PBX3, LYPD1, MOXD1, DOCK6, ABRACL, AGPAT3, SORBS2, UMPS, GCC2, FN1, SPOCK2, PRDX4, NAT1, INA, NELL1, GPNMB, MINK1, ZNF664, ACBD6, GNPDA1, WDR36, DCXR, ALDOC, SNCG, NDST1, KRR1, LPIN2, CNTNAP1, NPC2, IRAK1, GFAP, TANC1, HMOX1, SERPINB1, SDAD1, ADAM19, FBN1, CLSTN3, SYT11, SNX8, ELAVL3, ANXA1, EMILIN1, TASOR2, TRAM1, UACA, SURF1, IL18, FASN, VPS13D, PTPRG, ICAM1, ELMO2, CERS1, CHSY3, FBN2, EIF2D, CYP51A1, KIF26B, TP53I3, HSD17B14, NHERF2, CCDC85C, PTBP2, HLA-DRB3, SEMA3A, RENBP, NEK9, PECR, DALRD3, KIF7, SHROOM4, USP35, CD99, CAPN1, ERCC2, PCDHGB7, FRG1, POLR1E, ZHX2, HID1, LOXL1, TNC, ELMO1, EPB41, FUCA2, HEPH, PKIB, WDR73, ZFP36L2, CRPPA, GAB1, GALNT7, CADM3, A2M, NQO1, LDLR, UXS1, MLC1, CTSH, CLSTN1, PIP4K2A, C19orf25, TUBAL3, MAPT, CSDC2, EVL, ITPKC, NID1, TAGLN, SMAD1, IVNS1ABP, CCND2, FSCN1, ELFN1, HDAC4, SDK2, SLC22A23, OPLAH, NUDT14, POLR1A, MMP15, DNAJC30, PDE4DIP, ACOT2, PTGDS, DHRS3, LRP1B, EHD3, SEPTIN3, USP40, UTP6, PRUNE2, C1orf198, ABCC3, MYL9, TPPP3, ABLIM1, ATP11A, PTPRF, IAH1, ESF1, ABCC4, RHBDF1, CACNA2D1, CD320, THUMPD3, MTTP, ACSS3, FGD1, LRRC41, S100B, MAP2, TFRC, ATP1A3, DNAJB12, SNX30, TOR2A, GALC, CRYZ, NOAZFP, GAS2L1, PAK1, CADM1, NFU1, PLS3, GDPD2, CCND1, GPM6A, DENND4B, LGALS3, RANBP17, MAPKAPK3, SH3PXD2A, MAP2K6, PNP, MRPL23, STK32C, ZYX, PDLIM4, SERPINE1, GALNT5, G6PC3, LTBP3, SLC25A16, CPT1C, GFOD2, LOXL3, GHDC, RCOR2, GPC6, PLOD2, CCPG1, ALPK2, NAP1L5, CRLF3, MYH4, PDLIM3, CASP7, GPD2, RAB3A, BCAR3, BAX, TMEM25, TPST2, OLFML2B, C1QTNF6, PRKCA, WDSUB1, MOCS1, GM2A, TBC1D22B, PHLDB1, ADA, ZFAND6, SEMA4B, CISD3, MAOB, DIRAS2, CPS1, TMED3, GTF2H4, CLGN, ASRGL1, NCK2, TBC1D15, FLNC, EMC4, STK10, NRP2, SAMD9L, PDSS2, ARHGEF6, PISD, ANK1, TRIP10, SLC44A1, PLAT, COL5A2, PLCB3, PIPOX, HLA-DPB1, PSTPIP2, CAMK2A, SIRAL1, GFER, ZNF22, LRP4, EFNB2, IGFBP5, SYNC, WEE1, THSD7A, GDAP1L1, GGH, SH3BGR, DENND4A, PRKAR2B, GRIK2, PACSIN3, PSMB10, MAP6, KLHDC4, EPHA5, IRS1, TMEM115, PRKD1, ALDH2, PSAT1, IGFBP7, MALT1, PDIA5, ANXA4, AIF1L, CXCL14, CERS4, MYH7, TRADD, CD109, PADI2, ALS2, FUCA1, NUAK1, ARAP3, MCM5, NELL2, PMEL, GPC1, BCAN, ZNF827, CCDC50, TJAP1, RRAS2, M6PR, ABTB3, ADD2, ANXA3, OCIAD2, PLXNA4, ACSBG1, COMTD1, RHOBTB3, ATP1B1, SLIT2, ASS1, LRRN4CL, DOCK11, YAP1, FAH, PEX6, PIK3R2, HAUS5, HSPB6, DTNA, CPQ, ZBTB38, ICMT, RHBDD2

Column: mmc4.xlsx-Suppl_Table_4C-Unnamed_1
Genes (124): GNL2, GALC, POLD1, CPE, FKBP9, GPD2, SGPL1, NME3, ADISSP, SEPTIN5, TOM1L2, PREP, PRUNE2, STEAP3, INA, NCALD, EMD, TAGLN2, PSMD5, IGSF3, AHNAK2, GPC1, AGAP3, NID1, APOE, BBOX1, PPCS, GRIPAP1, TRIM25, HSPB1, EFHD2, VGF, TAGLN, HLA-DRA, COL18A1, ANXA3, FASN, PNP, CRYBB1, GYS1, ABRACL, LAMB1, GHDC, FABP5, CRABP1, GALNT7, ZNF185, PRDX4, CAMK2A, TP53I3, DCXR, CAPN1, ACOX1, TKT, CPQ, TPST2, PDLIM7, CSRP1, HSPG2, FUCA1, ELMO1, COL4A1, CPPED1, PCBD1, PDLIM4, ICAM1, GPX7, HLA-DPA1, CRYZ, LAMA1, COL4A2, LAMC1, FDXR, FAH, CARS1, IGFBP7, PSAT1, FLNC, VAT1, RENBP, DMD, SEPTIN3, DPYSL3, TMEM65, OCIAD2, CADM1, ITGB3, ITGA6, AKR1C3, MXRA8, TPM2, GFAP, OPLAH, LGALS3, ALDH2, COL6A1, CAD, CLIC4, GM2A, IL18, ACSS3, CD44, ITGB4, EPB41L3, TMT1A, WLS, ANXA1, ZYX, VAT1L, PAK1, MOXD1, SEPTIN9, NNMT, TNC, RFTN1, GYG1, GNPDA1, M6PR, PLAT, FSCN1, FBLIM1, PLS3, STMN1, SLC2A1

Column: mmc5.xlsx-Suppl_Table_5B-Unnamed_1
Caption: Supplemental Table S5Protein quantification and statistical analysis results obtained from the DIA MS data set
Genes (160): TOM1L2, CD44, TMEM65, ACSS3, ELMO1, CARS1, ZNF185, DCXR, STAM2, ATP6V0D1, ATL2, FKBP9, PSMD5, SEPTIN5, IGF2R, STEAP3, CBR1, PNP, CSRP1, ADGRG1, ACOX1, SEPTIN9, GM2A, STMN1, EMD, GYS1, PRDX4, EPB41L3, TP53I3, COL4A1, LAMB1, INA, NNMT, DYNLT3, PGM2, WLS, AGAP3, PAK1, CAVIN1, NID1, NME3, CPQ, FASN, ADISSP, MOXD1, CRYBB1, GPX7, HSPA1L, CPE, CBR3, ANXA1, CALD1, NCALD, DMD, TPST2, RUVBL1, PREP, FSCN1, UTP15, SGPL1, GNPDA1, FABP5, GYG1, FDXR, ICAM1, HLA-DRA, M6PR, HSPG2, TTYH3, HSPB1, COL4A2, EPS8L2, TKT, CLIC4, LGALS3, TMUB1, CPPED1, SEPTIN3, YWHAE, COL18A1, SLC2A1, CRYZ, PSAT1, IL18, PPCS, UTRN, CAD, ALDH2, GALC, MARCKS, PCBD1, OPLAH, PTPMT1, CRABP1, PRUNE2, TAGLN, TAGLN2, GNL2, FUCA1, ALDH5A1, SEPTIN4, LAMC1, ITGB3, FLNC, TMT1A, POLD1, VAT1, RENBP, PSAP, FAH, ZYX, EFHD2, CADM1, CAPN1, CAMK2A, IGFBP7, GPD2, HLA-DPA1, PLS3, TNC, CDKN2A, MXRA8, CISD1, PLAT, VAT1L, PDE12, ANXA3, RPS29, GRB2, APOE, GHDC, GALNT7, ITGB4, RFTN1, TPM2, ACSF2, PDLIM4, AHNAK2, MIF, ITGA3, IGSF3, PLS1, BNIP2, OCIAD2, TRIM25, BBOX1, VGF, COL6A1, GRIPAP1, DPYSL3, ITGA6, LAMA1, GFAP, HLA-DRB1, ABRACL, CDK2, GPC1, PDLIM7, AKR1C3, FBLIM1

Column: mmc5.xlsx-Suppl_Table_5C-Unnamed_1
Caption: Supplemental Table S5Protein quantification and statistical analysis results obtained from the DIA MS data set
Genes (122): FABP5, TOM1L2, YWHAE, CRABP1, PLAT, AKR1C3, ITGA3, MXRA8, PAK1, SEPTIN5, AHNAK2, TRIM25, COL4A1, TP53I3, GRIPAP1, ACSF2, ITGB3, RUVBL1, APOE, ACOX1, TPST2, ANXA3, PGM2, VAT1, TNC, HLA-DRB1, PLS3, NCALD, PSAP, CISD1, M6PR, CAPN1, CD44, TKT, DYNLT3, FKBP9, PRUNE2, HSPB1, CBR1, COL6A1, CDKN2A, OPLAH, RENBP, ITGB4, CRYZ, CPPED1, ACSS3, CARS1, PNP, MARCKS, PDE12, ZYX, PLS1, CAD, GALC, IGF2R, PSAT1, GRB2, GYS1, ITGA6, ALDH5A1, NME3, ADISSP, DCXR, FAH, SGPL1, FASN, GNPDA1, GFAP, TAGLN2, LAMC1, CADM1, LAMA1, ELMO1, SEPTIN3, ZNF185, FSCN1, FBLIM1, FDXR, TMT1A, GPD2, ATP6V0D1, RFTN1, LGALS3, HSPG2, PRDX4, CSRP1, GPC1, CLIC4, SEPTIN9, PREP, CPQ, CRYBB1, DPYSL3, GYG1, ANXA1, COL4A2, ADGRG1, CAVIN1, IGFBP7, ICAM1, ALDH2, PDLIM7, HLA-DRA, COL18A1, CDK2, EFHD2, NID1, PDLIM4, FUCA1, CAMK2A, LAMB1, SLC2A1, MIF, GM2A, TPM2, EPB41L3, EMD, TAGLN, PSMD5, FLNC, CALD1

Column: mmc5.xlsx-Suppl_Table_5D-Unnamed_1
Caption: Supplemental Table S5Protein quantification and statistical analysis results obtained from the DIA MS data set
Genes (20): LGALS3, ZNF185, TAGLN, IGFBP7, DYNLT3, MXRA8, CBR1, NME3, TNC, CDK2, ACSS3, ITGB3, ITGB4, GPD2, ANXA3, CPQ, PDLIM7, ITGA6, CAVIN1, PDLIM4

Column: mmc5.xlsx-Suppl_Table_5E-Unnamed_1
Caption: Supplemental Table S5Protein quantification and statistical analysis results obtained from the DIA MS data set
Genes (19): SEPTIN5, HLA-DRB1, CAD, CRABP1, CRYBB1, HLA-DRA, FABP5, PLS1, NCALD, CPPED1, ATP6V0D1, GPC1, GYG1, ALDH5A1, ALDH2, APOE, TP53I3, PLS3, ICAM1

Column: mmc9.xlsx-GO-BP-Cluster-3-Nodes
Caption: Supplemental Table S8BReactome functional interaction network analysis of the downregulated proteins in HD72-MSN to define clusters of proteins that are closely connected
Genes (8): PDE4B, CAMK2A, ITPKC, PLCB3, EPB41L1, FZD7, DGKZ, PLCB1

Column: mmc9.xlsx-GO-BP-Cluster-6-Nodes
Caption: Supplemental Table S8BReactome functional interaction network analysis of the downregulated proteins in HD72-MSN to define clusters of proteins that are closely connected
Genes (7): WFS1, RCAN2, ATP1B1, HOMER2, PREX1, ATP1A3, PIK3R2

Column: mmc9.xlsx-GO-BP-Cluster-9-Nodes
Caption: Supplemental Table S8BReactome functional interaction network analysis of the downregulated proteins in HD72-MSN to define clusters of proteins that are closely connected
Genes (6): PTPRF, IL18, VCAN, CHST11, IRS1, BCAN

Column: mmc9.xlsx-GO-MF_All-Clusters-Nodes
Caption: Supplemental Table S8BReactome functional interaction network analysis of the downregulated proteins in HD72-MSN to define clusters of proteins that are closely connected
Genes (98): IRAK1, SEMA6D, DGKZ, GJA1, ATP6V0A1, PTPN2, APOE, SLIT2, HLA-B, FZD7, FN1, BAIAP3, ARAP1, PYGM, HS2ST1, ADAM19, NCK2, IL18, GRIK2, SMAD1, ADD2, RAB27A, PDE4B, TRADD, EHMT2, TRIM25, TFRC, CTSZ, COL11A1, NCALD, BAX, M6PR, TGFB2, ZBTB38, GTF2H4, WWOX, MYL1, TCF12, SLC2A1, HLA-DRB1, TNFRSF10B, CAST, DPYSL3, PLCB1, VAV3, RCAN2, EPHA7, RHOBTB3, GPC1, EXOSC1, EVL, GYS1, ELAVL2, GFRA1, ATP1A3, DYNLT1, ERCC2, SRCAP, MAPT, HOMER2, ZFAND6, GYG1, BMP1, PIK3R2, MAPKAPK3, POLR1A, CD47, GTF2H3, YAP1, A2M, SMARCE1, SH3BP1, VCAN, PREX1, TUBAL3, CAMK2A, SH3PXD2A, STMN1, UTP6, ISG15, EHD4, DBN1, MAP4K4, PTPRF, CAPN1, MYH2, SRC, CHST11, ATP1B1, HSPB1, POLR1E, SORBS2, STX7, IRS1, PTPN13, POLR3E, ITPKC, KATNA1

Column: mmc8.xlsx-GO-BP-Cluster-2-Nodes
Caption: Supplemental Table S8AReactome functional interaction network analysis of the upregulated proteins in HD72-MSN to define clusters of proteins that are closely connected
Genes (16): DTNA, GFAP, MYL9, SEMA3A, SYNM, NTN1, SYNC, ELMO1, DES, DOCK1, MYH14, PAK1, TPM2, DAPK1, DMD, SORBS1

Column: mmc8.xlsx-GO-BP-Cluster-6-Nodes
Caption: Supplemental Table S8AReactome functional interaction network analysis of the upregulated proteins in HD72-MSN to define clusters of proteins that are closely connected
Genes (6): PLAT, IGFBP7, FBN1, SERPINE1, FBN2, LOXL1

Column: mmc8.xlsx-GO-MF_All-Clusters-Nodes
Caption: Supplemental Table S8AReactome functional interaction network analysis of the upregulated proteins in HD72-MSN to define clusters of proteins that are closely connected
Genes (90): TRIP10, MCM5, PPP2R5C, COL6A1, BAG2, TUBA4A, DAPK1, SUN1, HSPA1B, MRPL39, LRP4, LOXL1, TNC, CNN1, HELZ2, MCM6, ENG, ITGB3, MRPL18, LAMC1, CD44, FASN, LRP1B, TINF2, NID1, RBPMS, C2CD5, PIEZO1, PLEC, HMGA1, DICER1, MAP2K6, PLCD1, PRKCA, TARBP2, FGF2, HDAC4, CAV1, MYH14, MYO1C, S100A4, FBLIM1, ITCH, HSPG2, PLAT, TIMP2, CCND1, NLGN4X, MCL1, LAMA1, PKM, AHNAK, EPB41L3, FDX1, FBN1, ALDOC, SORBS1, MYL9, PRKCE, ANXA1, TAGLN, SEMA3A, FAS, PIP4K2A, CDKN1A, FRG1, IGFBP7, PRDX4, GNAI1, DMD, PKD2, ANK1, FBLN1, DKK1, CADM1, CTNNAL1, FZD6, LDLR, CDK14, FDXR, S100B, IMPA2, PRKAR2B, ITGA6, IL1RAP, CACNA2D1, NDST1, CYP27A1, SERPINE1, SYNM
